Paper: PMC13631728
Gene lists read by software from the paper's tables and supplementary files (Rummagene). Names were converted to human gene symbols, whatever the organism studied; row order is not kept.

Column: Table1.xlsx-Sheet1-Downstream_target_genes
Genes (59): ADAM17, AHNAK, APC, ARHGAP1, CAMSAP2, CD274, COL11A1, COL1A1, CXCR4, DAB2IP, E2F6, ESRP1, FABP7, FN1, FOXP2, HMGA2, HMGB1, IGF1R, ISM1, ITGA5, ITGB8, KIF2A, KIF4A, KLF8, MAML3, MAP3K2, MMP14, MMP2, MMP7, MMP9, MTDH, MYC, MYCN, NOTCH3, PDZD8, PRMT5, PTEN, RAB1A, RAF1, RASSF8, ROCK1, S100A14, S100P, SIK2, SMAD4, SOCS2, SOX4, TFF1, TGFB1, TGFB2, TIMP3, TMEM100, TRIM27, VEGFA, YAP1, ZBTB18, ZEB1, ZFP36, ZNF281
